Gene lists read by software from the paper's tables and supplementary files (Rummagene). Names were converted to human gene symbols, whatever the organism studied; row order is not kept.

Genes (8): C6, C12orf57, C4A, C5, C2, C7, C9, C3
Column: 978-3-030-50143-3_Chapter_45.nxml--Criteria_code
Caption: show the points that need to be improved in order to improve customer satisfaction. **1**  Customer requirementsC1C2C3C4C5C6C7C8C9C10

Paper: PMC7274711
